Gene lists read by software from the paper's tables and supplementary files (Rummagene). Names were converted to human gene symbols, whatever the organism studied; row order is not kept.

Genes (25): COL5A1, LUM, THBS2, COL4A2, COL10A1, BGN, COL12A1, FBN1, COL5A2, COL4A1, THBS1, SERPINH1, COL8A2, COL3A1, P4HA3, COL8A1, COL6A3, PDGFRB, COL1A2, COL11A1, COL6A2, NID2, FN1, SPARC, COL1A1
Column: Table1.DOC-0-name
Caption: Click here for additional data file

Paper: PMC8802722
